Source: Rummagene, which extracts columns of genes from supplementary tables. Genes are given as human symbols even where the study used another organism, and not in the table's order.

Genes (5): RUNX2 PRKG1 GAPDH TRPC6 SPP1
Column: ijmm-54-02-05391.nxml-Table_I-Gene

Paper: PMC11232664
